Paper: PMC9769000
Gene lists read by software from the paper's tables and supplementary files (Rummagene). Names were converted to human gene symbols, whatever the organism studied; row order is not kept.

Column: 12920_2022_Article_1384.nxml--PPI-degree_top10
Caption: We constructed PPI network for DEGs, and the result was shown in Fig. **2**  The top10 degree genes and module genes in PPI networkNodesVCAM1C1QALYVE1MX1ANGPT2C1QBCHI3L1CCL18
Genes (10): ACAN, C1QA, C1QB, IL6, LDLR, LYVE1, MX1, TAC1, TNFRSF11B, VCAM1

Column: 12920_2022_Article_1384.nxml--Unnamed_3
Caption: We constructed PPI network for DEGs, and the result was shown in Fig. **2**  The top10 degree genes and module genes in PPI networkNodesVCAM1C1QALYVE1MX1ANGPT2C1QBCHI3L1CCL18
Genes (8): ANGPT2, C1QA, C1QB, CCL18, CHI3L1, LYVE1, MX1, VCAM1
